Gene lists read by software from the paper's tables and supplementary files (Rummagene). Names were converted to human gene symbols, whatever the organism studied; row order is not kept.

Genes (24): GLDN, RUNX2, ITGA1, INSRR, TFR2, FKBP5, FSHR, NUCB2, NF1, HSD17B1, MEPE, PTX3, C1R, HSPA1A, GAPDH, VWA8, ESR1, AMH, VPS13D, ADD1, IGF1R, SERPINE1, SFR1, RASAL1
Column: Table1.XLSX-Sheet1-Table_S1_The_primes_sequence
Caption: Click here for additional data file

Paper: PMC8861438
